Paper: PMC8614394
Gene lists read by software from the paper's tables and supplementary files (Rummagene). Names were converted to human gene symbols, whatever the organism studied; row order is not kept.

Column: animals-11-03133.nxml--Main_Effect_1
Caption: hens, with and without keel bone damage, at each time point, are shown in **Table 2**  Bodyweight changes of laying hens with age in three groupsCage (No)C1C2C3C4C5C6C7C8SEM
Genes (6): C2 C3 C4A C5 C6 C7
